Paper: PMC10311086
Gene lists read by software from the paper's tables and supplementary files (Rummagene). Names were converted to human gene symbols, whatever the organism studied; row order is not kept.

Column: main.nxml--Gene
Caption: LPCAT1-related tumor genes reported by the author and their adjusted P-value were provided in **Table 1**  The association of LPCAT1-related tumor genes with overall survival. Results were corrected for multiple gene testing by false discovery rateCDC20CDCA8LPCAT1TPX2DLGAP5CCNB1MAD2L1KIF4ANUF2CENPAKIF11KIF20ABIRC5KIF2CCDK1TTKPLK1BUB1BUB1BRRM2NCAPGTOP2ANDC80RACGAP1KIF18ACEP55CENPEAURKBCCNB2CENPFUBE2C
Genes (31): AURKB, BIRC5, BUB1, BUB1B, CCNB1, CCNB2, CDC20, CDCA8, CDK1, CENPA, CENPE, CENPF, CEP55, DLGAP5, KIF11, KIF18A, KIF20A, KIF2C, KIF4A, LPCAT1, MAD2L1, NCAPG, NDC80, NUF2, PLK1, RACGAP1, RRM2, TOP2A, TPX2, TTK, UBE2C
